Paper: PMC6201857
Gene lists read by software from the paper's tables and supplementary files (Rummagene). Names were converted to human gene symbols, whatever the organism studied; row order is not kept.

Column: oncotarget-09-34859.nxml--Gene_Symbol
Caption: of the genes using 578 unique microarray probe sets located within 500kb of the 11**3**  List of candidate SNP-gene pairs that passed all the three criteria -i) SNP associated with cytarabine in vitro sensitivity ii) gene within 500+/- of SNP was differentially expressed in resistant vs. sensitive cases and iii) SNP is associated with gene expressionTOMM40FBN1KATNB1ATP2C2ACVR1BNPY6RGPR56MED13LSIGMAR1PDHA2IGF1RMTNR1A
Genes (11): ACVR1B, ADGRG1, ATP2C2, FBN1, IGF1R, KATNB1, MED13L, MTNR1A, PDHA2, SIGMAR1, TOMM40
